Paper: PMC10629811
Source: Rummagene, which extracts columns of genes from supplementary tables. Genes are given as human symbols even where the study used another organism, and not in the table's order.

Column: jciinsight-8-172868-s048.xlsx-3F-Unnamed_2
Caption: Supporting data values
Genes (100): PER3 STAT3 IRF8 CLOCK GTF2E1 HSBP1 HTATIP2 MSC TRIM16 E2F3 ASCC3 IKZF1 SCMH1 FXR1 PHB2 RUVBL1 CITED2 ENO1 ETV3 EIF5B SPI1 HCLS1 KLF6 HIF1A BTF3 FLI1 SMARCA4 HLF MYCBP ARNT FOXI1 HMGXB4 DPF2 RAI14 SIRT3 MTA3 PTEN COPS2 PDLIM1 ASH2L CSRP2 MLXIPL ZNF784 GATAD2A HEXIM1 PHF1 CALCOCO1 ORC2 NFKB1 HNRNPAB ETV6 HDAC5 SOX5 TFDP1 FOXP2 BACH1 DBP CREM ZNF219 TWIST1 DNMT1 NR3C1 PTF1A NRIP1 PCBD1 DMRT2 HOXA3 TAF9B UBP1 TFE3 CTNNB1 EZH1 PREB ID2 DMRTA1 SIX5 POLR1A PPARA NKX6-3 PATZ1 CREB3L1 MAPK1 HMGN2 ESR2 CRY1 ATF7 GLIS1 AIRE DMRTA2 TFEC IRF5 PPARG MESP1 MIF TAF13 IFI16 ITGB2 ELF1 NOTCH3 ARHGEF12
